Source: Rummagene, which extracts columns of genes from supplementary tables. Genes are given as human symbols even where the study used another organism, and not in the table's order.

Genes (6): C7, C6, C5, C4A, C3, C2
Column: IJMR-158-145.nxml--Isolate_number
Caption: levofloxacin, but were 100 per cent susceptible to aztreonam and minocycline, as shown in **Table II**  Susceptibility profile of the carbapenem-resistant Providencia stuartii isolatesDoripenemC1C2C3C4C5C6C7C8

Paper: PMC10645031
